Paper: PMC10735045
Source: Rummagene, which extracts columns of genes from supplementary tables. Genes are given as human symbols even where the study used another organism, and not in the table's order.

Column: pone.0295855.s001.xlsx-S1_Table-Unnamed_4
Caption: coefficient of 0.88 (p-value < 2.2e-16). Full differential expression results can be found in **S1 Table**  Differentially-expressed genes (DEGs) detected at FDR < 0.05.(XLSX)  Click here for additional data file
Genes (1137): ABAT ABCC5 ABCC8 ABCD4 ABHD17A ABHD4 ABHD6 ABRACL ACAA2 ACACA ACAD9 ACADL ACADS ACAN ACBD5 ACIN1 ACO2 ACOX1 ACP6 ACSBG1 ACSF2 ACSL6 ACSS1 ACTN1 ACTR1B ACTR8 ADARB2 ADCK5 ADCY1 ADCY5 ADCYAP1R1 ADD3 ADGRA3 ADHFE1 AFF1 AFG2A AGAP1 AGAP2 AGMO AGPAT3 AGTRAP AHNAK AHSA1 AIFM3 AKAP8L AKT1 ALDH1A1 ALDH1L1 ALDH5A1 ALDH6A1 ALDH7A1 ALDOC ALG8 AMER2 AMOT AMOTL2 AMPD2 ANGPT2 ANKH ANKRD40 ANKS1A ANO2 ANP32E ANTXR1 ANXA11 ANXA6 AP1B1 AP1M1 AP3B2 APBA1 APC APC2 APOE ARB2A ARF3 ARFRP1 ARGLU1 ARHGAP5 ARHGEF1 ARHGEF10L ARHGEF12 ARHGEF2 ARHGEF26 ARMCX4 ARNT2 ARPC2 ARRB1 ASNS ASRGL1 ASS1 ATF7IP ATG16L1 ATP1A2 ATXN1L ATXN7L3 AUP1 AXL B3GAT1 B4GALT2 BAALC BAHCC1 BAIAP2 BANP BAP1 BBS5 BCAN BCAT1 BCL2 BCL2L2 BCL7C BCL9L BCO2 BEAN1 BEGAIN BMP1 BMPR1A BMPR1B BRD2 BRD9 BRSK1 C14orf132 C1orf198 C1orf35 C21orf91 C2orf72 C2orf81 C3orf70 C4A CA5B CABLES1 CACNA1D CACNA2D3 CACNG7 CACYBP CADM1 CALN1 CALR CAMK2A CAP1 CAPN2 CAPN3 CAPN5 CAPRIN1 CARHSP1 CBX1 CBX6 CCDC142 CCDC157 CCDC22 CCDC74B CCDC85C CCND1 CCNI CCNL2 CD44 CDC42BPG CDC5L CDC7 CDH24 CDK16 CDK9 CDNF CEBPG CELF4 CELSR1 CELSR3 CENPB CENPM CENPV CEP97 CFLAR CFP CHD3 CHD9 CHGB CHKA CHPT1 CHRD CHST2 CIART CIC CIRBP CLDN5 CLK1 CLK3 CLMN CLMP CLU CLVS2 CMTM3 CMTM4 CMTM5 CNKSR3 CNN3 CNOT10 CNOT3 COA5 COG1 COL11A1 COL4A1 COL4A2 CORO6 COX4I1 COX6A1 COX8A CPE CPEB3 CPSF1 CPT1A CRB2 CREBZF CRELD1 CRIM1 CRTC1 CSE1L CSNK1G2 CSPG5 CST3 CTBP1 CTDSP1 CTDSP2 CTNNA1 CTNNA2 CTNNBIP1 CTNND2 CTSO CTTNBP2 CUX1 CXCL12 CXCR4 CXXC1 CYBRD1 DAB1 DAB2IP DACT3 DAZAP2 DBI DBP DBT DCAF7 DCLK3 DCPH1 DDAH1 DDAH2 DDHD2 DDN DDR2 DDX27 DDX31 DDX39B DDX55 DEAF1 DECR1 DENND4B DENND5A DENND6B DIAPH1 DIO2 DIRAS2 DLC1 DLG2 DLG4 DLGAP3 DLK2 DNAJA1 DNAJA2 DNAJA4 DNAJB5 DNAJC1 DNAJC27 DOCK1 DOK3 DOK6 DOT1L DPF1 DPP8 DRAP1 DRC8 DUS3L DUSP14 DUSP8 DVL2 DXO DZANK1 E4F1 EDNRB EEF2 EEIG1 EFEMP2 EGLN1 EIF3F ELFN1 ELN ELOVL2 ELP1 ELP2 EML2 EML4 ENDOV ENHO ENO2 ENTPD3 EPAS1 EPB41L1 EPB41L4B EPHA7 EPM2A EPN1 EPS15L1 ERBB4 ERBIN ERCC1 EVA1A EYA1 EZR FADS1 FADS2 FAM107A FAM114A2 FAM120A FAM120C FAM133B FAM149A FAM168B FAM193B FAM204A FAM53C FAM81A FARP1 FAT1 FAU FBXL16 FBXO2 FBXO30 FBXO31 FBXO41 FERRY3 FGF13 FGF2 FGFR3 FKBP10 FKBP4 FKBP9 FLNA FLT1 FLT3 FMNL1 FMNL2 FN3K FREM2 FRG2B FRMPD3 FRS2 FTH1 FTL FTSJ1 FUBP1 GAB2 GABRA2 GAN GAREM2 GAS7 GBA2 GCA GFAP GFOD1 GGA3 GID4 GIT1 GLCCI1 GLDC GLT8D1 GLUL GM2A GNA11 GNA12 GNA13 GNAI2 GNG12 GNG7 GNL1 GPAM GPC5 GPD2 GPM6B GPR37L1 GPR61 GPRC5B GRIA2 GRIK5 GRK3 GRM3 GSTM1 GSTM3 GTPBP2 GUK1 GXYLT1 HADH HAX1 HDAC2 HDAC5 HDGFL2 HECW2 HEPACAM HGF HIF3A HIP1R HIPK1 HIPK2 HIVEP2 HMBOX1 HMCN1 HMG20B HNRNPA2B1 HNRNPCL1 HNRNPH1 HNRNPK HNRNPM HNRNPUL1 HOMER2 HOOK2 HOPX HPCAL4 HRH3 HSP90AB1 HSP90B1 HSPA1A HSPA4 HSPA5 HSPA8 HSPH1 ID3 ID4 IDH2 IDS IFIT3 IGDCC4 IL20RB IL34 ILDR2 ING4 INMT INPP5E INSIG1 INTS3 INTS6L INTS8 IPO4 IQSEC2 IQSEC3 IRF3 IRGQ ITIH3 ITIH5 ITPKB ITPR1 ITPRID2 ITPRIPL2 IWS1 JAKMIP2 JMJD4 JPH3 JPH4 KANK2 KAT8 KCNAB2 KCNAB3 KCNH3 KCNJ16 KCNK2 KCNS2 KCTD14 KCTD4 KDM7A KEAP1 KIAA0513 KIAA1191 KIAA2012 KIF13A KIF1A KIF1B KIF1C KIF5A KIF5B KIF5C KIFAP3 KIFC2 KIRREL2 KIRREL3 KISS1R KLC2 KLF15 KLF4 KLHL15 KLHL34 KLHL5 KMT5C KRIT1 LAMA2 LAMB1 LAMB2 LAMP5 LARP4 LASP1 LATS1 LCT LDLR LEFTY1 LFNG LGALS3BP LGI4 LHX2 LIMCH1 LIME1 LIN7B LLGL1 LLGL2 LONRF3 LPCAT4 LRCH4 LRP4 LRPAP1 LRRC17 LRRC45 LRRC58 LRRC75B LSAMP LSR LSS LUC7L3 LZTS2 MAN2C1 MAP1A MAP2 MAP2K1 MAP3K10 MAP3K9 MAP4 MAPK11 MAPK8IP1 MARVELD1 MAT2A MBD2 MBD3 MBP MDK MECP2 MED16 METRN METTL16 METTL17 METTL27 MFAP3L MGLL MID1IP1 MIER2 MINDY2 MLC1 MLLT6 MPST MR1 MRC2 MRPS27 MRRF MSI1 MSN MT-ATP6 MT-CO1 MT-CO3 MT-CYB MT-ND1 MT-ND2 MT-ND4 MT-ND4L MT-ND5 MT-ND6 MT2A MTA3 MTMR10 MTMR9 MTREX MTTP MTURN MVB12B MVK MXD4 MYH11 MYO10 MYO5A MYO6 MYOC MYOM3 NAAA NACC1 NACC2 NADK2 NAP1L2 NAP1L3 NCOA5 NCS1 NDFIP2 NDRG2 NDST1 NDUFB8 NDUFB9 NEK7 NEK9 NEMF NEO1 NEURL1 NEURL1B NF2 NFIC NFIL3 NHERF1 NHSL3 NIT1 NKIRAS1 NOC2L NOL4L NOP56 NOP58 NPR3 NPTN NPY NR2C2 NR2E1 NRARP NRBF2 NRG2 NRIP3 NRN1 NSMF NTRK2 NTSR2 NUDT16L1 NUDT4 NUDT5 NUP210 NWD1 NXF1 NXPH1 NYAP1 OAF ONECUT2 OPLAH OR10AD1 OTUD5 OTX1 P3H3 P4HA1 PABPN1 PACS2 PACSIN3 PADI2 PAIP2B PAK6 PALM PANK4 PAPSS2 PAQR8 PARD3B PBX1 PBX2 PBXIP1 PC PCBP4 PCDHGA11 PCDHGB6 PCDHGC3 PCGF6 PCSK6 PCYT1A PCYT2 PDE1C PDE2A PDGFRA PDIA3 PDIA4 PDIA6 PDK4 PDLIM2 PDLIM4 PDLIM5 PDP2 PDZD4 PEA15 PELI2 PEX5 PFDN2 PFN1 PGBD5 PGGHG PGLYRP1 PGM5 PHACTR1 PHACTR3 PHC1 PHF14 PHF2 PHGDH PHKA1 PHKB PHLPP1 PINK1 PIP5K1C PITPNM1 PITPNM3 PKP4 PLA2G2F PLA2G7 PLCB3 PLCD3 PLEKHA5 PLEKHB1 PLEKHB2 PLEKHG5 PLEKHM2 PLEKHN1 PLEKHO2 PLIN3 PLK2 PLK5 PLPP3 PLXNB1 PLXNC1 PNPLA3 PNPLA6 POGK POLB POLR2M POLR3H PON2 POU6F1 PPFIA3 PPID PPP1R11 PPP1R12B PPP1R16A PPP1R16B PPP1R3C PPP1R3G PPP1R9B PPP2R2C PPP2R3A PPP4C PRDM10 PRDX6 PREX2 PRICKLE2 PROCA1 PRPF40B PRR5 PRRC2B PRRT1 PSD PSIP1 PSPH PTCH1 PTGR2 PTH1R PTPN11 PTPN13 PTPRF PTPRT PTPRZ1 PURB PXDN PXMP2 PYGB QKI QRICH1 QTRT1 R3HDM4 RAB11FIP4 RAB22A RAB24 RABL2B RANBP3L RAP1GAP2 RAP2C RAPGEF1 RAPGEF4 RASGEF1A RASL10A RASL10B RASSF2 RBM12 RBM12B RBM17 RBM28 RBM39 RBM45 RBM4B RBM5 RBM6 RCAN3 RCN2 RECQL5 RETSAT REXO4 RFLNB RFTN2 RGL2 RGS11 RGS20 RHBDD2 RHEBL1 RHOBTB3 RHOQ RHOT1 RHOU RIC8A RIMS1 RIMS2 RIMS4 RING1 RLBP1 RMND1 RNASET2 RND2 RNF10 RNF112 RNF114 RNF157 RNF213 RNPEP ROBO3 ROGDI RP2 RPL11 RPL13 RPL17-C18orf32 RPL18 RPL18A RPL19 RPL23A RPL29 RPL3 RPL35A RPL8 RPLP0 RPLP1 RPS14 RPS15 RPS16 RPS2 RPS21 RPS23 RPS24 RPS25 RPS3A RPS5 RPS6KL1 RPS7 RPS9 RRAS RRP1B RTF2 RTKN2 RUFY3 RXRA S100A1 S100A6 S100B S1PR1 SAMD14 SAMD4A SAMD4B SAP30L SASH1 SBK1 SCAF1 SCARA3 SCARB2 SCARF2 SCD SCG2 SCG3 SCN1A SCN3B SCN4B SCP2 SDC4 SDF2L1 SEC24B SELENBP1 SERINC2 SERPINE2 SERTAD2 SETD4 SETX SFI1 SFPQ SFSWAP SFT2D2 SFXN1 SFXN5 SGSM2 SH3BP1 SH3GLB2 SH3PXD2B SHANK1 SHANK2 SHANK3 SHARPIN SHC3 SHKBP1 SIPA1L1 SIRT4 SIRT7 SLC12A4 SLC13A5 SLC14A1 SLC1A2 SLC1A3 SLC25A16 SLC25A18 SLC25A23 SLC25A34 SLC26A2 SLC27A2 SLC2A6 SLC39A2 SLC41A1 SLC4A4 SLC7A11 SLC7A2 SMAD5 SMIM10L2B SMO SMOC1 SMOC2 SMPD4 SMURF1 SNAP25 SNPH SNRNP70 SOCS4 SON SORBS3 SOWAHA SOX6 SPAG9 SPARC SPARCL1 SPC24 SPEN SPHK2 SPIRE1 SPOP SPSB4 SPTB SPTBN1 SPTBN2 SRCAP SRCIN1 SRPK1 SRRM2 SRRM3 SRRT SRSF1 SRSF11 SRSF6 SSH3 SSPN SSRP1 ST3GAL2 ST3GAL4 STARD3 STEAP2 STIP1 STK35 STOML2 STON2 STOX2 STRADA STUM STX12 STX5 STXBP3 SUCLG2 SUV39H1 SYNM SZT2 TANGO2 TBC1D16 TBC1D9B TBKBP1 TBL1XR1 TDP1 TESC TESK1 THNSL2 THPO THRA TIMM44 TIMP3 TJAP1 TJP2 TLCD1 TLE2 TMBIM6 TMC7 TMCC2 TMCO4 TMCO6 TMEM131L TMEM164 TMEM214 TMEM229A TMEM25 TMEM252 TMEM47 TMEM8B TMOD2 TNFRSF19 TNFRSF25 TNRC18 TNS1 TNS3 TOB2 TOR1AIP1 TP53 TP53BP2 TP53INP2 TPCN1 TRA2A TRAF3 TRAK1 TRAK2 TRAPPC10 TRIL TRIM44 TRIM56 TRIM67 TRMT1L TRNP1 TSC22D4 TSHZ2 TSPAN5 TSPAN7 TSPAN9 TSPOAP1 TSPYL1 TST TTBK1 TTC14 TTC28 TTC7B TUBB2B TULP4 TXNRD3 U2AF1L4 U2AF2 UBA5 UBA52 UBA6 UBE2D1 UBE2I UBE3B UBTF UBXN4 UGGT1 UHMK1 UHRF2 ULK2 UMAD1 UNC119B USP10 USP19 USP33 USP48 USP5 UTP3 UTRN VAMP1 VCAM1 VEGFB VIM VPS13C VPS16 VSIG10L VSIR VSNL1 VWA5B1 WASF3 WDR13 WDR3 WDR59 WDR6 WDR74 WDR90 WDTC1 WIPF1 WIZ WNK1 WNT4 WSB2 WWC1 WWC2 XBP1 XPO1 XYLT1 YBX2 YPEL4 YWHAH ZBTB34 ZBTB39 ZBTB4 ZBTB47 ZC3H11B ZC3H15 ZC3H7B ZCCHC24 ZCCHC8 ZEB1 ZFAND2A ZFP36 ZFYVE1 ZGPAT ZKSCAN4 ZMIZ2 ZNF106 ZNF217 ZNF316 ZNF365 ZNF574 ZNF687 ZNF692 ZNF704 ZNF787 ZNF821 ZNF853 ZRANB2 ZSCAN26 ZSWIM8

Column: pone.0295855.s001.xlsx-S1_Table-Unnamed_12
Genes (373): AAMDC ACACA ACADSB ACHE ACKR1 ADAM15 ADCY1 ADCY9 ADCYAP1R1 ADNP AFF4 AGAP1 AGPAT3 AHNAK AK4 AKAP8L AKT3 ALKBH5 AMPD2 ANAPC4 ANKRD24 ANKRD35 ANKRD45 ANO8 AP2S1 APC APC2 APEH ARHGAP32 ARHGEF12 ARK2N ARNT2 ASH1L ATXN2 AUP1 B4GALNT4 BBS1 BBS2 BCL9L BEX1 BMPR1A C14orf132 C8orf34 CACUL1 CAMKK2 CC2D1B CCDC117 CCDC136 CDC42BPA CDC42BPG CDC50A CDC73 CEP131 CGGBP1 CHADL CHRFAM7A CLASRP CMTM4 COG1 COMMD4 COMTD1 CPEB3 CPPED1 CPXM1 CREBRF CRKL CRLF1 CROCC CSF2RA CSNK1A1 CTDP1 CTDSPL2 CTTNBP2NL CUL7 DALRD3 DCUN1D3 DDX39B DHX37 DIO2 DIXDC1 DLG2 DLGAP2 DMD DOCK1 DOCK6 DOK6 DPP8 DPY19L3 DYNC1LI2 E4F1 EEF1AKMT4-ECE2 EGR3 EIF5B EPB41L1 EPS8 ERBIN EXOC5 EXOC6B EYA1 FAAP100 FAM13B FAM168B FAM193B FAM53C FAXC FBXL6 FBXW11 FGFR3 FMN2 FNDC5 FOSB FOSL2 FRMD4A FRMPD3 FUT9 GABRB2 GALNTL6 GARNL3 GAS7 GFOD1 GID4 GINS2 GMPPA GNG12 GPAM GRB14 GRK3 GSE1 GTF2IRD1 GZF1 HAPLN2 HECTD4 HERC2 HIPK1 HIPK3 HIVEP1 HMGN3 HOMER1 HPCAL4 HSPA13 IDS IKBKG INHA INTS1 IPCEF1 IPO4 IQSEC3 IRS1 ITPR1 ITPRID2 JCAD KCNH2 KIF1A KIF21B KIF5A KIF5C KLHL11 KLHL29 KRI1 LANCL2 LASP1 LCORL LIME1 LIN7B LPCAT4 LRCH4 LRP10 LRP8 LRRC45 LRRC58 LSS LTBP4 LUC7L3 LYAR MAN2A2 MAN2C1 MAP2 MAP3K9 MAPK1IP1L MAPK8 MAPRE2 MAT2A MATK MED12 MED13L MEN1 MIMS1 MLLT6 MPPED1 MROH1 MRPL47 MRPS26 MSI1 MSI2 MSL2 MTA3 MTPN MTURN MYO10 MYO5A NAA50 NCOA2 NECTIN3 NEURL1B NPAS2 NPR2 NR2C2 NR4A1 NUP214 P3R3URF-PIK3R3 PABIR1 PABPN1 PAF1 PAK6 PANK2 PAQR8 PATJ PCDHGA3 PCDHGA6 PCP4L1 PCSK1 PCYT1A PDPR PDZD8 PFKFB3 PHF2 PHF24 PHLPP1 PI4KA PIK3R1 PIP5K1C PLXNB2 PNOC POFUT3 POLI POU3F2 POU6F1 PPM1F PPP1R12B PPP1R16B PPP4R3B PRDM16 PRPF40B PTPN1 PUM2 QKI RAB11FIP4 RAB24 RAB34 RALGAPB RANBP2 RAP1GAP2 RAP2A RAPGEF1 RBFOX2 RBM25 RBSN RFC2 RIC3 RIMS1 RIMS4 RIN1 RNF112 RNF144A ROBO3 RPP21 RPS6KA2 RRBP1 SAFB SAFB2 SAMD4A SANBR SART1 SDCCAG8 SDK2 SEC22C SELENOM SERPINI1 SETX SH3RF3 SHANK1 SHANK2 SHC3 SHROOM2 SIPA1L1 SLAIN2 SLC12A9 SLC16A11 SLC24A4 SLC35B1 SLC38A9 SLC39A10 SLC50A1 SLC75A1 SLC7A2 SLC9A7 SLTM SMAD4 SMCR8 SNPH SNRNP70 SOCS5 SOX21 SPAG9 SPAST SPECC1L SPRED1 SPTBN2 SRF SRL SRRM2 SRSF11 SRSF2 SSTR4 STK35 STXBP5L TADA2B TARS1 TBCD TCEA2 TENT4B THOC1 TIPARP TMED7 TMEM145 TMEM170B TMOD2 TNS1 TNS3 TPBG TPPP TPR TRAF3 TRAK1 TRIM37 TRIM44 TRIM56 TSC2 TSPAN17 TTBK1 TTC39B TTPAL TULP4 TWSG1 UBE2R2 UCKL1 UPF3B USP2 USP6 UTRN VASH1 VPS33A VPS51 VTN WDR13 XIAP XPO7 YME1L1 ZBTB18 ZBTB4 ZC3H13 ZCRB1 ZHX3 ZIC1 ZMIZ1 ZNF106 ZNF195 ZNF236 ZNF24 ZNF365 ZNF367 ZNF609 ZNF692

Column: pone.0295855.s005.xlsx-S5_Table-Unnamed_1
Caption: IQ and 689 for EA. Full MAGMA gene-based analysis results can be found in **S5 Table**  MAGMA genome-wide significant genes.(XLSX)  Click here for additional data file
Genes (614): ABCB1 ABCB9 ABT1 ACE ACTR5 ADGRB3 ADGRV1 AGER AGO1 AGO3 AGO4 AGPAT1 AIF1 AKT3 ALAS1 ALDOA ALG12 ALMS1 ALPK3 AMBRA1 ANAPC7 ANK3 ANKRD44 ANKRD45 ANKS1B AP3B2 AP5B1 APOM ARFGAP2 ARHGAP1 ARL17B ARL3 ARL6IP4 ARPC3 AS3MT ASPDH ASPHD1 ATAT1 ATF6B ATG13 ATG2A ATP2A2 ATP6V0B ATP6V1G2 ATXN7 B3GAT1 BAG4 BAG5 BAG6 BAK1 BBX BCL11B BCL2L12 BCL7A BNIP3L BOLL BORCS7 BRD2 BTN1A1 BTN2A1 BTN2A2 BTN3A1 BTN3A2 BTN3A3 C12orf43 C12orf76 C1orf216 C2 C2orf69 C6orf136 C6orf15 CACNA1C CACNA1I CACNB2 CALN1 CARMIL1 CATSPER2 CCDC188 CCDC62 CCDC92 CCHCR1 CDC20 CDIP1 CDK2AP1 CEBPZ CENPL CENPM CFB CGREF1 CHRM4 CHRNA3 CHRNA5 CHRNB4 CILP2 CISD2 CKAP5 CKMT1A CLCN3 CLIC1 CLIP1 CLSPN CLU CNNM2 CNOT1 CNTN4 COA8 COQ10B CPEB1 CPNE7 CREB3L1 CREB3L4 CRELD2 CRTC2 CSMD1 CSNK2B CSTPP1 CTDSPL CTNND1 CUL9 CXXC5 CYP17A1 CYP2D6 CYP7B1 CYRIB DARS2 DAXX DCC DCP1A DDAH2 DDHD2 DDR1 DENND4B DGKI DGKZ DLGAP2 DNAJA3 DNAJC11 DNAJC19 DND1 DNPH1 DOC2A DOT1L DPEP1 DPYD DRD2 EFNA5 EGFL8 EGR1 EHMT2 ELAVL4 ELL3 ELOVL7 EMB ENOX1 ERBB4 ESAM ETF1 EYS F2 FAM114A2 FAM120A FAM120AOS FAM216A FANCA FANCI FANCL FES FGFR1 FHIT FLRT1 FOXO3 FOXP1 FRMD5 FURIN FXR1 GALNT10 GALNT17 GATAD2A GATAD2B GDPD3 GIGYF1 GIGYF2 GLT8D1 GLYCTK GMIP GNL3 GPANK1 GPM6A GPN3 GPSM3 GRAMD1B GRIN2A GRM3 GSDME GSX2 GTF2A1 GTF2H4 H1-1 H1-5 H2AC16 H2AC6 H2BC13 H2BC15 H2BC17 H2BC4 H2BC5 H2BC7 H3C11 H3C12 H3C3 H4C1 H4C13 H4C8 HAPLN4 HARBI1 HARS1 HARS2 HCN1 HEATR5B HFE HIP1R HLA-A HLA-B HLA-C HLA-DQA1 HLA-DQB1 HLA-DRA HNF1A HS6ST3 HSBP1L1 HSPA1A HSPA1B HSPA1L HSPA9 HSPD1 HSPE1 HSPE1-MOB4 HVCN1 HYAL2 HYI HYKK IFRD2 IFT57 IFT81 IGSF9B IK IMMP2L INA INO80E IPO13 IREB2 IRF3 ITIH1 ITIH3 ITIH4 ITPR3 JTB KANSL1 KCNG2 KCNJ13 KCTD13 KDM3B KDM4A KIAA1549 KIFC1 KLC1 KLF10 KLF6 KLHL20 KLHL21 KMT5A LCMT2 LEMD2 LETM2 LGSN LIN28B LINC02210-CRHR1 LIPC LRP4 LRRC37A LRRC4 LRRC4B LSM1 LSM2 LY6G6C LY6G6F LY6H MACROD1 MAD1L1 MAGI2 MAIP1 MAN2A1 MAP1A MAP3K12 MAP7D1 MAP9 MAPDA MAPK3 MAPK7 MAPT MARK2 MARK3 MAU2 MDK MFAP1 MFAP3 MICB MMP16 MOB4 MPHOSPH9 MPIG6B MRM2 MRPL33 MRPS30 MSANTD2 MSH5 MSL2 MSRA MST1R MTRFR MUC22 MUCL3 MUSTN1 NAB2 NAGA NAT8 NCR3 NDFIP2 NDUFA13 NDUFA6 NEGR1 NEK4 NGEF NKAIN2 NKAPL NMB NOTCH4 NPAS3 NRBF2 NRBP2 NRGN NRM NRXN1 NSD3 NSF NT5C2 NT5DC2 NUDT1 NUP210L OGFOD2 OPCML OR12D3 OR2B2 OR2J2 ORC5 PBRM1 PBX2 PBX4 PCCB PCDH7 PCDH9 PCDHA1 PCDHA10 PCDHA11 PCDHA12 PCDHA13 PCDHA2 PCDHA3 PCDHA4 PCDHA5 PCDHA6 PCDHA7 PCDHA8 PCDHA9 PCDHAC1 PCGF3 PCNX1 PCNX3 PDE4D PDIA3 PFKFB2 PGBD1 PHETA2 PHF1 PHF7 PITPNC1 PITPNM2 PLCB2 PLCL1 PLEKHO1 PLPP5 POLG POM121L2 PPIP5K1 PPP1CC PPP1R13B PPP1R16B PPP2R2B PPP2R3A PPP2R5B PPP4C PPT2 PPTC7 PRDX6 PRICKLE2 PRKD3 PRKG1 PRMT1 PRR12 PRR13 PRRC2A PRRG2 PRRT1 PRSS16 PSD3 PSORS1C1 PSORS1C2 PTBP2 PTGIS PTN PTPRF PTPRT RAD9B RANGAP1 RASIP1 RBFOX1 RBKS RBM26 RBM6 RBMS3 RC3H1 RCOR2 REEP2 RERE RFTN2 RGS6 RILPL2 RIMS1 RNASEH2C RNF111 RNF38 RNF5 RORA RPP21 RTN1 SAMD3 SATB2 SBNO1 SCAF1 SCAND3 SDCCAG8 SDK1 SEC11A SELENOH SEPTIN3 SERF2 SERINC4 SERPINC1 SERPING1 SETD6 SF3B1 SFMBT1 SFTA2 SFXN2 SGCD SIPA1 SIPA1L3 SKIC2 SLC17A1 SLC17A2 SLC17A3 SLC17A4 SLC39A1 SLC44A4 SLC45A1 SLC66A2 SLC7A6OS SLC8A1 SLC9B1 SLC9B2 SLCO6A1 SLTM SMDT1 SMG6 SNAP91 SNX8 SORCS3 SOX5 SP4 SPATS2L SPCS1 SPHKAP SPOCK3 SPPL2C SPPL3 SREBF2 SRF SRPK2 SRR ST3GAL3 STAB1 STAG1 STH STIMATE STIMATE-MUSTN1 STRC SUFU SUGP1 SYNGAP1 TAOK2 TAPBP TBC1D15 TBC1D5 TBX6 TCF19 TCF20 TCF4 TCTN1 TEK TEX50 TFAP2B TGM7 THAP3 THOC7 THRB TLCD3B TLR9 TM6SF2 TMCO6 TMEM219 TMX2 TNXB TP53BP1 TRIM26 TRIM27 TRIM31 TRIM38 TRIM39 TRIM8 TRIM9 TRMT61A TRPC4 TSBP1 TSNARE1 TSSK6 TTBK1 TTC12 TUBB TUBGCP4 TYW5 UBD UBE2D3 UGGT2 UQCC5 VARS1 VPS29 VPS45 VRK2 VSIG2 VWA7 WBP1L WBP2NL WDHD1 WDR46 WDR55 WDR73 WDR82 WHR1 WNT3 XRCC3 YJEFN3 YOD1 YPEL3 YWHAB YWHAE ZBED4 ZBTB22 ZBTB37 ZBTB9 ZDHHC2 ZDHHC5 ZDHHC8 ZEB2 ZFP57 ZFYVE21 ZKSCAN3 ZKSCAN4 ZKSCAN8 ZMAT2 ZMAT4 ZNF165 ZNF184 ZNF276 ZNF318 ZNF322 ZNF365 ZNF385D ZNF391 ZNF407 ZNF408 ZNF536 ZNF592 ZNF664 ZNF804A ZNF852 ZSCAN12 ZSCAN16 ZSCAN2 ZSCAN23 ZSCAN26 ZSCAN29 ZSCAN31 ZSCAN9 ZSWIM6

Column: pone.0295855.s005.xlsx-S5_Table-Unnamed_5
Caption: IQ and 689 for EA. Full MAGMA gene-based analysis results can be found in **S5 Table**  MAGMA genome-wide significant genes.(XLSX)  Click here for additional data file
Genes (157): ACTN3 ADCY2 ADD3 AGPAT1 ALAS1 ANK3 ASB16 ATP6V1G2 BAG6 BCL11B BMAL1 BTN2A1 BTN3A2 CACNA1C CACNB2 CADM2 CD47 CERS6 CFB CLCN2 CNIH2 CNTN5 CUL4A CWF19L1 DDR1 DOCK2 EML1 FADS1 FADS2 FEN1 FKBP2 FURIN GAL3ST3 GLT8D1 GNL3 GRIN2A GRINA H1-5 H2AC16 H2BC13 H2BC15 H2BC17 H2BC5 H2BC7 H3C11 H3C12 H4C1 H4C13 HAPLN4 HDAC5 HROB HTR6 INSYN1 INSYN2B ITIH1 ITIH3 ITIH4 KCNB1 KIF15 LRRC57 MACROD1 MAD1L1 MARK2 MATN4 MRPS33 MSH5 MSRA MUCL3 MUSTN1 MYRF NCAM1 NEK4 NKAPL NMB NT5C NT5DC2 OR2B2 OSBPL2 PACS1 PACSIN2 PALM2AKAP2 PARP10 PBRM1 PCDHB9 PCID2 PGBD1 PI3 PLCL1 PLEC PLEKHA2 PLEKHA8 PLEKHO1 PRKCB PRM2 PROZ PRRC2A RBMS3 RBPJL RCOR2 RGS17 RIMS1 RPS6KA2 SEC11A SEMG1 SEMG2 SFMBT1 SFTA2 SH3RF2 SHANK2 SLC17A1 SLC4A1 SP4 SPCS1 SPTBN2 SSBP2 STAB1 STARD7 STARD9 STIMATE STIMATE-MUSTN1 STK4 SUMO2 SYNE1 TBC1D21 TERF2 TLR9 TMED6 TMEM108 TMEM258 TMUB2 TOP6BL TRANK1 TRIM26 TRIM31 TRIM38 TRPT1 UBE2E3 UBTF VPS45 VWA7 WDR73 WFDC5 WSCD2 XPNPEP1 YWHAE ZKSCAN4 ZKSCAN8 ZNF165 ZNF365 ZNF445 ZNF501 ZNF592 ZSCAN12 ZSCAN16 ZSCAN2 ZSCAN26 ZSCAN31

Column: pone.0295855.s005.xlsx-S5_Table-Unnamed_9
Caption: IQ and 689 for EA. Full MAGMA gene-based analysis results can be found in **S5 Table**  MAGMA genome-wide significant genes.(XLSX)  Click here for additional data file
Genes (375): ADGRB1 AFF3 AGAP1 AKTIP ALMS1 AMIGO3 AMT ANKHD1 ANKHD1-EIF4EBP3 APEH APOBR ARFGEF2 ARHGAP15 ARHGAP27 ARID1B ARIH2 ARL17B ARMC1 ARMH3 ATP2A1 ATP6V0B ATXN1L ATXN2L ATXN7L2 AUTS2 BAG5 BCL11A BLOC1S2 BRWD1 BSN BTAF1 BTN1A1 BTN2A1 C3orf62 CACNA1E CACNA1I CADM2 CALN1 CAMKMT CAMKV CAMTA1 CCDC39 CCDC93 CD19 CDH4 CDHR4 CDK2AP1 CDKAL1 CELSR3 CENPW CEP57 CHADL CHMP2A CHST10 CHUK CIMIP7 CKB CLN3 COA8 COL16A1 CPD CPNE1 CRAT CREB3L4 CRTC2 CSE1L CSRNP3 CTNNA2 CTNNB1 CUEDC2 CWF19L1 CYB561D1 CYSTM1 DAG1 DALRD3 DBN1 DCAF16 DCC DDN DDX27 DENND4B DEPDC1B DHRS11 DND1 DOCK2 DPP4 DUSP11 EEA1 EFL1 EFNA5 ELAVL2 EP300 EPB41 EPHA3 EPHA5 ERAP2 ESRP2 EXOC4 EXT1 FAM120A FAM193A FAM76B FBXL15 FBXL17 FGF8 FHIP1A FOXO3 FOXO6 FOXP1 FSCN3 GATAD2B GATB GBF1 GCAT GCC1 GGNBP2 GLCCI1 GLIS3 GLT8D1 GNAT1 GNL3 GOSR1 GPD2 GPR26 GPX1 GRIA4 GRIN2A GRK6 GRM3 H4C13 HABP4 HARS1 HARS2 HBEGF HCRTR1 HMGN1 HSF5 IGF2BP1 IGSF9B IHO1 IK IKZF2 IL27 IMMP2L IMPDH2 IP6K1 IP6K2 IST1 ITIH1 JMJD1C KANSL1 KCNIP2 KCNJ3 KDM4A KIF16B KLC1 KLHDC8B KMT2D L3MBTL2 LAMB2 LARP7 LAT LCORL LINC02210-CRHR1 LNPEP LONRF2 LRPPRC LRRC14 LRRC24 LRRC37A MACROD2 MAML3 MAN2A1 MAPT MARK3 MARVELD3 MAST3 MAST4 MECR MEF2C MGAT3 MICU1 MIEF1 MON1A MORC2 MPHOSPH9 MRM1 MSL2 MSMO1 MST1 MST1R MTMR2 MTMR4 MTRFR MUSTN1 MYBPC3 MYBPHL MZF1 NCAM1 NCAPG NCKIPSD NDUFA2 NEGR1 NEK4 NFATC2IP NFATC3 NFKB2 NFS1 NICN1 NKIRAS1 NME9 NOVA1 NPAS1 NPM3 NR1D2 NRBF2 NSF NT5DC2 NUP210L OGA OGFOD2 OR2B2 PAX4 PBRM1 PCCB PCDHA1 PCDHA2 PCDHA3 PCDHAC1 PDE4D PEF1 PFDN1 PHACTR3 PHF20 PIK3R2 PITX3 PKD1L3 PLA2G15 PLCL1 PLEKHM1 PLXNA4 POU6F2 PPA2 PPM1E PPP2R3A PRKAG1 PRKAR2A PRKD1 PRR7 PSD PSMA5 PSMC3 PSMG1 PTCH1 PTGER3 PTPA PTPRD PTPRF PTPRO PTPRT PURG QARS1 QRICH1 RABEP2 RAD51C RBFOX1 RBL2 RBM12 RBM39 RBM5 RBM6 RECQL4 RHEBL1 RHOA RIMS2 RNF123 RNF182 RNF43 ROMO1 RPL15 RTN1 RUNX1T1 SAXO2 SCG3 SEMA3F SENP6 SEPTIN3 SEPTIN4 SERPING1 SFMBT1 SGCZ SGF29 SH2B1 SHANK3 SHISA9 SIX3 SKA2 SLC26A6 SLC27A5 SLC38A3 SLC39A1 SLC39A13 SLC39A8 SLC4A9 SMPD3 SMYD5 SND1 SNX29 SORBS1 SORCS3 SORT1 SPAST SPCS1 SPEG SPI1 SPNS1 SPPL2A SPPL2C SRA1 SREBF2 SRPK2 ST3GAL3 STAB1 STAG1 STAU1 STH STIMATE STIMATE-MUSTN1 SULT1A1 SULT1A2 SUPT4H1 SYNGR1 SYPL2 TAB1 TCF20 TCTA TENM4 TET2 TEX14 THRB TINAGL1 TMCO6 TNIP2 TNRC6A TRAIP TRIM37 TRIOBP TRMT61A TSNARE1 TTC29 TUFM UBA7 UBE2E1 UQCC5 USP4 WBP2NL WDR46 WDR55 WDR6 WNT3 WNT4 WRN XRCC3 ZBTB22 ZGRF1 ZMAT2 ZMIZ2 ZNF324B ZNF385D ZNF638 ZNF800 ZNF821 ZNFX1 ZNHIT3 ZSWIM6

Column: pone.0295855.s005.xlsx-S5_Table-Unnamed_13
Caption: IQ and 689 for EA. Full MAGMA gene-based analysis results can be found in **S5 Table**  MAGMA genome-wide significant genes.(XLSX)  Click here for additional data file
Genes (682): ABCB9 ABRAXAS2 ABT1 ACTN1 ACTR2 ADAMTSL3 ADD1 ADGRB1 ADGRB2 AFF3 AGAP1 AIMP1 AJUBA AKAP5 AKIRIN2 AKTIP ALK ALX3 AMIGO1 AMIGO3 AMT ANK3 AP2B1 APBA1 APEH APOBR ARAP1 ARB2A ARFGEF1 ARHGAP15 ARID1B ARID5B ARIH2 ARL6IP4 ARMH3 ARTN AS3MT ASB18 ASB8 ASCC2 ATF7IP ATP11B ATP2A1 ATP5MC1 ATP6V0B ATP6V1C2 ATXN1 ATXN1L ATXN2L ATXN7L1 ATXN7L2 AUTS2 AZGP1 B3GALNT2 B3GLCT B4GALT2 BACE2 BAHCC1 BBX BCL11A BCL7A BRINP1 BRMS1 BSN BTBD18 BTN1A1 C12orf71 C14orf93 C1QTNF7 C3orf18 C3orf62 C8orf82 CABP7 CACNA1D CACNA1E CACNA1H CACNA1I CACNA2D2 CACNG3 CADM2 CADM3 CADPS CALN1 CALU CAMK1D CAMKMT CAMKV CAMTA1 CAND1 CBX5 CCDC18 CCDC24 CCDC66 CCDC88A CCSER1 CD19 CD40 CD47 CDC20 CDH13 CDH2 CDH4 CDH7 CDH8 CDH9 CDHR4 CDK12 CDK14 CDK2AP1 CELF2 CELF4 CELF5 CELSR3 CENPW CEP170 CEP57 CFAP206 CHCHD3 CHDH CHST10 CHTF8 CIMIP7 CLIP1 CLN3 CNGB3 CNIH2 CNNM2 CNOT4 CNTN5 CNTNAP5 COA8 COL7A1 COQ5 CPEB2 CPNE7 CREB3L1 CSE1L CSMD1 CSNK1G2 CSPG5 CSRNP3 CTNNA2 CTNNA3 CTNNAL1 CTNND1 CTNND2 CTSW CUEDC2 CUL3 CUX1 CYB561D1 CYP27C1 CYRIB DAB1 DAG1 DALRD3 DBN1 DCC DDN DDX31 DENND4A DEPDC1B DGKB DHX30 DIAPH3 DNAAF10 DNAH11 DNAJC12 DOCK10 DONSON DPH2 DPP4 DPYD DR1 DRD2 DST DYNC1I2 DYNLL1 EEF1AKMT2 EEF1AKMT3 EFNA5 ELAVL2 ELOA2 ELOVL1 ELOVL7 ELP1 ENO1 EPHA5 ERBB3 ERBB4 ERCC8 ERMARD ESR1 ESR2 ETV5 EXD2 EXD3 EXOC4 EXT1 EYS FAM120A FAM184A FAM3B FAM76B FBXL15 FBXL16 FBXL17 FBXL20 FBXO31 FCER1A FGF8 FHIT FIBP FNIP2 FOSL1 FOXH1 FOXN3 FOXO6 FOXP1 FOXP2 FPGT FPGT-TNNI3K FRRS1L FST FUT9 GABRB2 GABRB3 GABRG1 GABRG3 GALNT16 GATAD2A GATB GBF1 GFAP GIGYF2 GIP GJC1 GLCCI1 GNAT1 GPM6A GPT GPX1 GRIN2A GRIN2B GRK4 GRK6 GRM2 GRM3 GRM8 GSDME GULP1 H1-6 H1-7 H2AC4 H2AC6 H2BC4 H2BC5 H2BC6 H2BC7 H2BC9 H3C3 H3C4 H4C8 HABP4 HAT1 HAUS4 HCAR1 HERC4 HES7 HGFAC HHLA2 HLA-DRB1 HMGN4 HPR HTT HYAL1 HYI ICA1 IGDCC4 IGSF9 IHO1 IKZF4 IL27 IMPDH2 INKA1 INKA2 INTS10 INTS9 IP6K1 IP6K2 IPO13 IPO9 IST1 ITSN1 JADE2 JMJD1C KALRN KANSL1 KATNAL2 KCNC4 KCNIP2 KCNJ13 KCNK3 KCNN2 KDM4A KIAA1217 KIAA2012 KIF18B KIF5B KIFC2 KLC1 KLF3 KLF9 KLHDC8B KLHL32 KMT2D KMT5A KNTC1 LAMB2 LAMC3 LARGE1 LAT LHFPL3 LHX8 LINC02210-CRHR1 LMF1 LMOD1 LONRF2 LRP1B LRRC14 LRRC24 LRRC4C LRRIQ3 LRRN2 LST1 LTA LTN1 LUZP2 LY6K LYL1 MACIR MACROD1 MACROD2 MAD1L1 MAGI1 MAML3 MAN2A1 MAP1LC3B MAP3K20 MAP3K7CL MAP4 MAPKAP1 MAPKAPK3 MAPT MAST4 MAU2 MCM9 MDK MDM4 MED1 MED19 MED21 MED27 MED8 MEF2C MEGF9 MEPCE METAP1D MGAT3 MGST2 MICB MIX23 MLX MON1A MPHOSPH9 MPL MSANTD1 MSH3 MST1 MST1R MTF2 MTMR2 MTMR3 MTRFR MYBPHL MYH15 NAGLU NBAS NCAM2 NCKIPSD NDUFAF2 NECAB1 NEGR1 NF2 NFATC2IP NFIA NFIB NFIX NFKB2 NFKBIL1 NGEF NICN1 NIPSNAP1 NKAIN2 NMD3 NOMO1 NOP14 NOVA1 NPC1 NPM3 NPRL2 NRBF2 NRL NRXN1 NSF NUDCD1 NUDCD3 NYAP1 NYAP2 OGA OGFOD2 OLFM2 OPCML OPN1SW OPRD1 OR10J1 OTOL1 P4HTM PACC1 PACS1 PAPOLG PARN PCCA PCDH17 PCDH7 PCDH9 PDCL3 PDE1C PDE2A PDE4D PDIA6 PEX12 PEX13 PFKFB4 PFKM PHACTR1 PHACTR3 PHACTR4 PHF10 PHF2 PIK3C2B PILRA PILRB PIN1 PIP4P2 PITPNM2 PITX3 PKD1L3 PKP4 PLEKHM1 PLXNB2 PMFBP1 POLR2A POP5 POU6F2 PPA2 PPP1R16A PPP2R2D PPP2R5A PPP3R1 PRKAG1 PRKAR2A PRKD1 PRKG1 PRMT5 PRR7 PRRC2C PRTG PSCA PSD PSMA5 PSMB5 PSMD14 PSORS1C2 PTGER3 PTN PTPMT1 PTPRD PTPRF PTPRT PTRH1 PURG QARS1 QRICH1 RAB2B RAB3C RAB5B RABEP2 RAI1 RAP1A RBFOX1 RBL2 RBM23 RBM27 RBM5 RBM6 RBMS1 RCC1 RECQL4 REEP3 RERE RERG RFT1 RGL1 RGS6 RHOA RILPL2 RIMS2 RIN1 RMC1 RNF123 RNLS RPS26 RRN3 RRP12 RYR2 SALL1 SBK1 SBNO1 SCAF4 SCAPER SCN2A SDCCAG8 SDK1 SELENOH SEMA3F SEMA6D SERPING1 SGF29 SH2B1 SH3GL3 SHANK3 SHISA4 SIRT1 SKOR2 SLC14A2 SLC20A2 SLC22A23 SLC25A12 SLC25A20 SLC26A6 SLC29A2 SLC35G6 SLC38A3 SLC6A17 SLC6A9 SLC75A1 SLCO3A1 SMARCC1 SMIM15 SMIM19 SMPD3 SNF8 SNORC SNRNP35 SNX29 SNX32 SNX8 SOD1 SON SORCS3 SORT1 SOX5 SPACDR SPDYE3 SPHKAP SPMIP2 SPMIP7 SPNS1 SPOCK1 SPPL3 SPRED2 SPTSSB SRGAP3 SRPK2 ST3GAL3 STARD10 STAU1 STK24 STK38L STK4 STRIP1 STUB1 SUGP1 SULT1A1 SULT1A2 SUOX SUPT16H SYNDIG1L SYPL2 SYT1 SZT2 TAF12 TAFA2 TANK TBCE TBR1 TCAP TCF12 TCF4 TCTA TEAD1 TENM2 TENM4 TET2 THEM6 THSD7A TIAM2 TIE1 TMBIM6 TMED5 TMEM120B TMEM151A TMEM161B TMEM245 TMEM89 TMX2 TNKS TNNI3K TNRC6A TNXB TOP6BL TOR2A TRAIP TRMT61A TRNAU1AP TRPM7 TSC22D4 TSFM TSKU TSNARE1 TSSK6 TTC16 TTC29 TTLL11 TUFM TUSC2 TYW3 UBA7 UBE2Z USP34 USP4 USP50 UTRN VTCN1 VWA3B VWC2 VWC2L WDR24 WDR27 WDR6 WNT3 WRN WWOX ZBTB1 ZBTB22 ZBTB25 ZBTB38 ZBTB4 ZCWPW1 ZDHHC5 ZFPM2 ZFTRAF1 ZMAT5 ZNF322 ZNF423 ZNF516 ZNF641 ZNF804A ZNF821 ZPBP ZSWIM6
